Gene lists read by software from the paper's tables and supplementary files (Rummagene). Names were converted to human gene symbols, whatever the organism studied; row order is not kept.

Genes (7): FASN, FOXO1, G6PC1, GAPDH, MLXIPL, PCK1, SREBF1
Column: FSB2-35-e21305-s001.docx-0-Gene

Paper: PMC12266331
